Paper: PMC8416478
Source: Rummagene, which extracts columns of genes from supplementary tables. Genes are given as human symbols even where the study used another organism, and not in the table's order.

Column: Table_1.DOCX-3-Gene
Caption: cells, suggesting a saturation plateau. The results of the statistical analysis are shown in **Supplementary Table 5.1**  Click here for additional data file
Genes (6): ASCL1, DLX2, FOXG1, LHX6, LHX8, NKX2-1

Column: Table_1.DOCX-5-A
Caption: cells, suggesting a saturation plateau. The results of the statistical analysis are shown in **Supplementary Table 5.1**  Click here for additional data file
Genes (7): ASCL1, DLX2, EGR2, EMX2, FOXG1, GSX2, NKX2-1

Column: Table_1.DOCX-7-A
Caption: cells, suggesting a saturation plateau. The results of the statistical analysis are shown in **Supplementary Table 5.1**  Click here for additional data file
Genes (9): ASCL1, DLX2, EGR2, EMX2, FOXG1, GSX2, LHX6, LHX8, NKX2-1
